Paper: PMC12822114
Gene lists read by software from the paper's tables and supplementary files (Rummagene). Names were converted to human gene symbols, whatever the organism studied; row order is not kept.

Column: 12935_2025_4119_MOESM1_ESM.pdf-1-Unnamed_0
Genes (5): ELAVL1 SLC7A11 SOX2 SRSF8 TUG1
